Source: Rummagene, which extracts columns of genes from supplementary tables. Genes are given as human symbols even where the study used another organism, and not in the table's order.

Genes (947): ABCA12 ABCA13 ABCC3 ABHD17C ABHD2 ABHD3 ABI1 ABLIM3 ACAT2 ACBD3 ACER3 ACP6 ACSL3 ACSL5 ACTL6A ACTN4 ADAM10 ADAM28 ADAM9 ADAP1 ADGRE5 ADGRF1 ADGRF4 ADGRG6 ADSS2 AFG2A AGFG1 AGPAT5 AGPS AGR2 AGR3 AHNAK2 AHR AHSA1 ALDOA ANKRD22 ANKRD27 ANLN ANXA10 ANXA11 ANXA2 ANXA3 AOC1 AP1S3 AP2B1 APLP2 AQP5 AREG ARF6 ARFIP1 ARHGAP11A ARHGAP26 ARL14 ARL6IP1 ARPC3 ARPC5L ASAP2 ASPH ASPHD2 ASPM ATAD2 ATG16L1 ATIC ATP10B ATP11A ATP11B ATP2C1 ATP2C2 ATP6V1D AURKA B3GNT3 B3GNT5 B4GALT4 B4GALT5 BACE2 BAIAP2L1 BAK1 BARD1 BAZ1A BCAR3 BCAS1 BCL2L1 BCL2L15 BCLAF3 BHLHE40 BIRC3 BLM BLZF1 BMAL2 BMP4 BORA BPNT1 BRCA1 BRCA2 BRIP1 BROX BTBD10 BUB1 BUB1B BUB3 BZW1 BZW2 C1GALT1 C1orf116 CA9 CAB39 CABLES1 CALML4 CAMK2G CAMK2N1 CANT1 CAPN1 CAPN2 CAPN5 CAPN9 CAPRIN1 CAPZA1 CARD11 CASP10 CASP3 CASP8 CAST CBLC CBX3 CCDC68 CCL20 CCNA2 CCNB1 CCNB2 CCT5 CD2AP CD47 CD55 CD58 CD82 CD9 CDA CDC20 CDC25B CDC42BPA CDC42BPB CDC6 CDC73 CDCA2 CDCA4 CDCA7 CDCA8 CDCP1 CDH17 CDH3 CDK1 CDK2 CDK7 CDKN3 CDS1 CEACAM1 CEACAM5 CEACAM6 CELSR1 CENPE CENPF CENPK CENPL CENPN CENPU CENPW CEP55 CERS6 CGN CHEK1 CHMP2A CHMP5 CHRNA5 CIP2A CKAP2 CKAP2L CKAP5 CKS1B CKS2 CLDN12 CLDN18 CLDN2 CLDN23 CLDN4 CLIC1 CLIC3 CLTB CMTM6 CNNM4 CNOT6 COG7 COL17A1 COP1 CORO2A COXFA4L3 CP CPD CPOX CPSF3 CRAMP1 CRIP1 CRYBG1 CSNK1A1 CSTB CSTF2 CTNNA1 CTSE CTTN CXCL5 CYB5B CYP2C18 CYP2S1 CYP4F3 CYRIB DAPP1 DARS2 DDX39A DDX60 DEPDC1 DEPDC1B DGUOK DHCR24 DHCR7 DHFR DHRS9 DIAPH1 DIP2B DIS3 DKK1 DLG1 DLGAP5 DMBT1 DNAAF11 DNAH2 DNAJA4 DNASE1L1 DNM2 DNTTIP1 DOCK9 DOK4 DPP3 DSCC1 DSG3 DSN1 DTL DTX3L DTX4 DUOX2 DUS4L DUSP6 DYNC2H1 E2F7 E2F8 EBP ECT2 EDAR EFHC2 EFNA1 EFNA4 EFNA5 EFNB2 EGLN3 EHF EIF6 EIPR1 ELF3 ELF4 ELOC ELOVL6 EMB EMG1 EMP2 ENDOD1 ENO1 EPB41L1 EPHA2 EPHA4 EPPK1 EPS8 EPS8L1 EPS8L2 ERBB2 ERBIN ERCC6L EREG ERMP1 ERO1A ESCO1 ETHE1 ETNK1 EXOC1 EXPH5 EZH2 F3 F5 FA2H FAM111A FAM111B FAM3D FAM81A FAM91A1 FANCD2 FANCI FAR2 FAT1 FBXO34 FBXO45 FDPS FERMT1 FHDC1 FIGNL1 FIRRM FLNB FMN1 FOXL1 FOXQ1 FRK FRYL FSAF1 FUT2 FUT3 FXYD3 FXYD5 G3BP2 GABRP GALE GALNT12 GALNT3 GALNT6 GAPDH GAS2L3 GBP3 GCNT3 GDA GEN1 GFUS GINS1 GIPC1 GJB3 GNE GOLM1 GPD2 GPR35 GPRC5A GPSM2 GPX2 GREB1L GRHL1 GSDMB GSS H1-5 H2AC6 H2BC21 H2BC5 HAVCR1 HCCS HDAC1 HDGF HELLS HENMT1 HERC6 HK2 HKDC1 HMGB2 HMGCR HMGCS1 HMMR HNRNPAB HOXA13 HPGD HPS3 HPSE HS3ST1 HSP90AA1 HTATIP2 HYCC2 ID1 IDH1 IFI27 IFIH1 IFT54 IGF2BP2 IGF2BP3 IKZF2 IL18 IL1A IL1R2 IL1RAP IL1RN IL20RB IL2RG IL7 INAVA INF2 INPP4B INTS2 IQGAP1 IRAK2 IRF6 ISG20L2 ITGA2 ITGA3 ITGA6 ITGB4 ITPR3 IWS1 JKAMP JPT1 JUP KCNE3 KCNK1 KCNN4 KCTD5 KDM3A KHDC4 KIF11 KIF13B KIF14 KIF15 KIF18A KIF20A KIF23 KIF2C KIF4A KITLG KLF5 KLK10 KLK6 KLK7 KNSTRN KNTC1 KPNA2 KPNA4 KRAS KRT16 KRT18 KRT19 KRT23 KRT7 KRT8 KYNU LACTB2 LAD1 LAMA3 LAMB3 LAMC2 LASP1 LCN2 LDHA LEMD1 LETM2 LGALS3 LGALS3BP LGALS4 LGALS9 LGR5 LIMA1 LIPH LMNB1 LMNB2 LMO4 LMO7 LNPK LPAR5 LPCAT4 LRP10 LRP8 LRRC1 LRRC8A LRRFIP1 LSG1 LY6E LYPD3 LYZ MACC1 MACROH2A1 MAD2L1 MAL2 MALL MANBAL MASTL MBIP MBOAT1 MBOAT2 MCM10 MCM2 MCM3 MCM4 MCM8 MCU MEAK7 MELK MELTF MET MFSD6 MGAT4B MGLL MKI67 MLPH MMP1 MMP12 MMP13 MMP28 MMP7 MNAT1 MND1 MOCOS MPHOSPH6 MPZL2 MPZL3 MREG MRPS35 MSH2 MSLN MSMO1 MST1R MSX2 MTBP MTFR2 MTMR11 MUC1 MUC13 MUC16 MUC17 MUC20 MUC4 MUC5B MUCL3 MVP MX1 MXD1 MYD88 MYEOV MYL12A MYL12B MYO6 NAB1 NADSYN1 NAP1L4 NAPG NBEAL2 NCAPD2 NCAPG NCAPG2 NCAPH NCBP2 NCEH1 NCK1 NDC1 NDC80 NDE1 NECTIN4 NEIL3 NEK2 NEMP1 NET1 NFE2L3 NHS NIF3L1 NIPA2 NLN NMI NPC1 NQO1 NR2C1 NRG3 NSDHL NSUN2 NT5E NUF2 NUMB NUP107 NUP155 NUP205 NUP37 NUP62CL NUSAP1 OAS1 OCIAD2 ORC2 ORMDL2 OSBPL3 OTUD6B OXR1 P2RY2 PABPC1 PAFAH1B2 PAICS PAK1 PALB2 PARN PARP12 PARP4 PARP9 PARPBP PCDH1 PCLAF PCNA PCSK6 PDCD10 PDCD6IP PDZK1IP1 PELI1 PERP PEX11B PFKP PGK1 PGM2L1 PHACTR3 PHLDA2 PI3 PIK3C2B PKM PKP3 PLA2G4A PLAAT3 PLAC8 PLAG1 PLBD1 PLEK2 PLEKHA5 PLEKHA6 PLEKHA7 PLEKHB2 PLEKHM1 PLK4 PLS1 PMEPA1 PNP POC1B POF1B POLB POLE2 POLQ PON2 PPARG PPL PPP3CA PPP4R1 PRC1 PRDX1 PRKAA1 PRKCD PRKCI PRPF40A PRR13 PRR15 PRRC2C PRRG1 PRRG4 PRXL2B PSCA PSEN1 PSMA3 PSMA4 PSMA5 PSMB3 PSMB8 PSMC4 PSMD1 PSMD14 PSMD8 PTBP3 PTGES3 PTGS2 PTK6 PTPN12 PTPRH PTPRJ PTPRR PTTG1 PTTG1IP PYGB QSOX1 RAB10 RAB11A RAB25 RAB27B RAB3GAP2 RABGAP1L RAC1 RACGAP1 RAD18 RAD21 RAD51AP1 RAE1 RAPH1 RBBP8 RBM41 RBM8A RCC2 REEP4 RFX5 RHBDL2 RHNO1 RHPN2 RIPK3 RMC1 RNF128 RNF39 RPA3 RPE RPL39L RPN1 RRM2 RTKN2 RTP4 S100A10 S100A11 S100A14 S100A16 S100A2 S100A4 S100A6 S100P SACK1A SACK1B SACK1H SAMD12 SAMD9 SCCPDH SCEL SCIN SCNN1A SDR16C5 SEM1 SEPTIN10 SEPTIN9 SERINC2 SERPINA1 SERPINB2 SERPINB5 SFN SFR1 SFTA2 SGPL1 SGPP2 SH2D4A SHCBP1 SHROOM3 SIM2 SINHCAF SLC12A2 SLC12A7 SLC16A4 SLC16A5 SLC1A1 SLC22A3 SLC25A13 SLC25A24 SLC26A9 SLC2A1 SLC35A1 SLC35C1 SLC35F2 SLC37A1 SLC39A1 SLC39A11 SLC44A4 SLC4A11 SLC6A14 SLC7A11 SLC9A2 SLC9B2 SLCO4A1 SLFN13 SLK SLPI SMAD3 SMAGP SMC2 SMC4 SMS SMURF1 SNRPD1 SNRPG SNX27 SORD SOWAHC SP140L SPAG1 SPAG17 SPAG5 SPAST SPATA17 SPC25 SPDEF SPIN4 SPINK5 SPINT2 SPTLC2 SQLE SQOR SRD5A3 SRI ST14 ST3GAL1 ST6GALNAC1 STAMBPL1 STARD4 STAT6 STEAP1 STIL STK24 STK26 STK31 STK38L STK39 STRIP2 STS STYK1 SUCNR1 SULT1C2 SUMO1 SUN1 TACC3 TACSTD2 TAF1A TAGLN2 TALDO1 TAOK3 TAP1 TAX1BP1 TBK1 TBL1XR1 TCF7L2 TCN1 TDRD7 TDRKH TES TFAP2A TFCP2L1 TFF1 TFF2 TFPI TFRC TGFA TGIF1 TGOLN2 TIMELESS TIMM17A TJP3 TLCD1 TM4SF1 TMC5 TMC6 TMC7 TMCC1 TMEM123 TMEM141 TMEM154 TMEM171 TMEM182 TMEM45B TMEM50A TMEM54 TMEM62 TMEM87B TMEM92 TMOD3 TMPRSS3 TMPRSS4 TMTC2 TNFRSF10B TNFRSF10D TNFRSF11B TNFRSF21 TNFSF10 TNFSF15 TNIK TNS4 TOP2A TOP6BL TOPBP1 TOR1B TOX3 TPI1 TPRG1 TPX2 TRAK1 TRIM14 TRIM16 TRIM29 TRIM31 TRIP10 TRIP13 TRPM4 TSG101 TSN TSPAN1 TSPAN15 TSPAN3 TSPAN8 TSPO TTC9 TTF2 TTK TTLL12 TUBA1C TUBA4A TUFT1 TXN TXNDC9 TXNRD1 UBA6 UBASH3B UBE2C UBE2K UBE2S UBE2T UHMK1 USH1C USP54 USP6NL UTP25 VAMP8 VANGL1 VASP VEZT VILL VKORC1L1 VNN1 VSIG1 VSIG2 WDR12 WFDC2 XPO1 XRCC4 XRCC5 YOD1 YTHDF1 YWHAB YWHAZ ZDHHC13 ZDHHC20 ZDHHC3 ZDHHC5 ZDHHC7 ZG16B ZMPSTE24 ZMYM1 ZMYND8 ZNF185 ZNF217 ZNF274 ZWILCH ZWINT
Column: jciinsight-10-174264-s248.xlsx-Table_S4a-Unnamed_8

Genes (1380): A1CF AAAS ABAT ABCA3 ABCA5 ABHD12 ABHD14B ABHD18 ACACB ACADL ACADS ACADVL ACAT1 ACO1 ACOX3 ACRBP ACSM3 ACSS1 ACTL6B ACTR3B ACVR1B ACVR1C ACY3 ADAMTS17 ADAMTSL3 ADARB2 ADCK1 ADCY1 ADCY5 ADCY9 ADCYAP1R1 ADGRF3 ADM2 ADORA1 ADRA2C AFF1 AFMID AGA AGBL3 AGER AGFG2 AHCYL1 AJAP1 AKAP7 AKAP9 AKR7A3 ALAD ALB ALDH1A1 ALDH1L1 ALDH1L2 ALDH3A2 ALG14 ALG2 ALG9 ALKAL2 ALKBH3 ALKBH7 AMBP AMD1 AMHR2 AMIGO1 ANAPC16 ANAPC5 ANGEL1 ANGPTL1 ANKEF1 ANKRD17 ANKRD24 ANKRD46 ANKRD53 ANKRD54 ANO5 ANPEP AOX1 APLP1 APOBEC2 APOH APOLD1 APPL1 AQP8 ARFIP2 ARHGAP24 ARHGDIG ARHGEF3 ARHGEF4 ARID1B ARID3A ARL6IP4 ARMCX3 ARRB1 ARSL ART3 ARTN ARVCF ASB16 ASB8 ASNS ASPNAT ASTN2 ASXL1 ATCAY ATF4 ATG2B ATG4A ATG4D ATMIN ATOSA ATP13A2 ATP2A3 ATP4A ATP5F1A ATP5F1D ATP5MC2 ATP8A1 ATPAF1 ATRN ATXN10 ATXN7 AUH AVPR1B AZGP1 B3GALNT2 B4GAT1 B9D1 BACE1 BACH2 BAHD1 BAIAP3 BANF2 BCAM BCAT2 BCKDHB BCKDK BCL11A BCL2L13 BEGAIN BEX1 BEX2 BEX5 BHLHA15 BKGD BLTP3A BNIP3 BOD1 BPHL BRF1 BRSK2 BSPRY BTD BTG1 BTG2 BTNL9 C15orf61 C18orf21 C1QL1 C1orf122 C22orf39 C2CD4B C2orf69 C3orf18 C5 C6 C6orf120 C6orf89 C7 CA4 CACNB2 CADPS CAMK1D CAMK2B CAMK2N2 CAMKK1 CAND2 CARMIL3 CAT CBFA2T3 CBX6 CC2D1A CCDC110 CCDC141 CCDC149 CCDC186 CCDC25 CCDC28A CCDC69 CCDC85C CCKBR CCNC CCND2 CCNG1 CD320 CDAN1 CDC42EP4 CDH18 CDH22 CDIP1 CDNF CEACAM19 CEBPA CECR2 CEL CELA2B CELF3 CELF4 CENPC CEP164 CEP70 CERK CERS4 CFAP410 CFAP70 CFAP91 CFTR CHAC1 CHAD CHCHD5 CHDH CHGA CHID1 CHKA CHN2 CHRD CHRM3 CHRNB1 CHRNB3 CHST8 CHST9 CIMAP3 CIRBP CIROZ CISH CITED2 CITED4 CIZ1 CLCC1 CLCN2 CLDN3 CLDND2 CLN8 CLTRN CLU CLUH CMTM8 CNIH2 CNKSR2 CNNM3 CNOT6L CNTD1 COA3 COBLL1 COCH COL4A3 COLEC11 COMMD10 COMTD1 COPS3 COQ10A COQ8A COX10 CPA2 CPEB3 CPEB4 CPLX2 CPQ CPT2 CRADD CRAT CRELD2 CRH CROCC CRYBB3 CSDC2 CTH CTNNA2 CTNND2 CTNS CTRC CTRL CTSF CTTNBP2 CUTA CXCL12 CXXC1 CXXC4 CYB561D1 CYB5A CYB5D1 CYB5D2 CYP2E1 CYP39A1 CYP46A1 CYP4V2 CYP7B1 DAP DAPL1 DCAF11 DCDC2 DCTN4 DDC DDOST DECR1 DECR2 DENND5B DERL2 DGKZ DHRS12 DHTKD1 DIMT1 DIPK1B DIRAS1 DIRAS3 DIS3L DISP3 DLG2 DLK1 DLL1 DMAP1 DNAJB4 DNAJB9 DNAJC12 DNAJC3 DNAJC4 DNASE1 DNASE1L2 DPEP1 DPH5 DPM3 DPP10 DPP6 DPP7 DPT DRC2 DSCAM DSCAML1 DTNA DTWD1 DUS1L DUSP16 DUSP22 DUSP26 DYM DZIP1 EBAG9 ECE2 ECHDC3 ECI2 ECPAS ECSIT EDA EDF1 EEF1AKMT3 EEF1D EGF EIF2A EIF2AK3 EIF2B4 EIF2D EIF3A EIF3F EIF3G EIF3J EIF3L EIF4B EIF4EBP1 ELAC1 ELAPOR1 ELAVL4 ELL2 ELOA ELOVL2 EMID1 ENKD1 ENPP1 ENPP5 ENTPD3 ENTREP2 EPB41 EPB41L4B EPCIP EPHX1 EPHX2 EPO EPOR ERBB4 ERN1 ERO1B ERP27 ERP29 ERP44 ESRRG ETFDH ETV2 EXD2 EXOSC6 F11 F8 FAAH FAHD2A FAIM FAM117A FAM131C FAM135B FAM13A FAM149A FAM171A1 FAM174B FAM174C FAM217A FAM3B FAM53C FBP2 FBXL16 FBXO2 FBXO21 FBXO25 FBXO44 FBXO9 FBXW4 FCN3 FDX1 FGF10 FGF12 FGFR1 FGFRL1 FGL1 FHIT FICD FIGN FITM1 FITM2 FKBP11 FKBP2 FLT3 FNDC3A FOXO3 FOXP2 FRAT1 FREM1 FUNDC2 FUT1 FUZ FYB2 FYTTD1 FZD3 FZD9 G6PC2 G6PC3 GABARAP GABARAPL1 GAD2 GADD45G GALK1 GALNT11 GALR2 GALR3 GALT GAMT GAREM1 GAS2 GATA2 GATC GATM GC GCAT GCGR GCNT4 GDAP1L1 GDPD5 GFI1 GGA2 GGACT GGT6 GGT7 GHRL GID4 GIPC2 GJD2 GLIS3 GLP1R GLRB GLS2 GMNN GNMT GNPTG GP2 GPC3 GPD1L GPHA2 GPHN GPR150 GPR155 GPT GPT2 GRAMD1C GRB10 GRB14 GRIA4 GRM4 GRPR GSE1 GSG1 GSTA1 GSTA3 GSTA4 GSTZ1 GTF3A GUCA1C GUCY1A2 GYG1 HAAO HAGH HAX1 HCN1 HDDC3 HDHD2 HDLBP HEBP1 HEPACAM2 HERPUD1 HES6 HEXD HEYL HHEX HINT2 HIP1R HM13 HMGCLL1 HOGA1 HOMER2 HOOK1 HPN HS6ST1 HS6ST2 HS6ST3 HSD11B1L HSD17B4 HSD17B8 HSF4 HUNK HYI HYKK IAPP IBA57 ID4 IDNK IFNLR1 IFRD1 IFRD2 IFT20 IGBP1 IGF1R IGFALS IGFBP2 IGFN1 IGSF5 IL12RB2 IL22RA1 IMMP2L IMPA2 IMPDH2 INA ING5 INPP5J INSIG1 INSR INTS15 INTS6 IPO4 IPO5 IQGAP2 IRAG2 IRAK4 ISYNA1 ITFG2 ITIH4 ITIH5 ITSN2 JADE1 JAGN1 JMJD8 JUN KAT6B KCNA2 KCNAB1 KCNC3 KCNF1 KCNH2 KCNH3 KCNH6 KCNJ16 KCNJ5 KCNJ8 KCNK16 KCNK17 KCNK3 KCNN2 KCNQ1 KCNQ2 KCTD16 KDM4C KDM8 KIAA0513 KIAA1958 KIF12 KIF1A KIF26A KIF5C KIFC3 KIRREL2 KIZ KLB KLC3 KLF11 KLF13 KLF15 KLHDC10 KLHDC2 KLHDC9 KLHL13 KLHL15 KLHL42 KLK1 KLKB1 KMT2D KRABD3 KSR1 LAMC3 LARGE2 LARP1 LARP1B LARS1 LCMT1 LDHB LDLRAP1 LETMD1 LGALS2 LGI3 LIN7B LIPJ LMAN1 LMBRD1 LMF1 LMF2 LMO1 LMO3 LMTK1 LNX1 LNX2 LONRF2 LPA LPAR3 LRFN1 LRFN2 LRIG1 LRMDA LRP6 LRPAP1 LRRC28 LRRC36 LRRC47 LRRC7 LRRC75B LRRN4 LSMEM1 MACROD1 MAD2L2 MADCAM1 MAGEE1 MAGI3 MAML3 MAN1A1 MAN1A2 MAN2A1 MAN2A2 MAOA MAP2 MAP2K6 MAP3K15 MAP6D1 MAPK8IP1 MAPK8IP2 MAPK9 MAPKAPK3 MAPT MARCHF8 MASP2 MAST3 MAT1A MATN4 MBD1 MCCC1 MCEE MCF2L MCFD2 MCOLN3 MCUR1 MED13L MED16 MEIS1 METRN MFSD6L MGAT4A MIB2 MIF4GD MINDY1 MKNK1 MKNK2 MKRN2 MLEC MLXIP MLXIPL MLYCD MMAB MMP17 MNX1 MOAP1 MOB3C MOCS1 MPI MPP1 MPP7 MPV17L MRAP MRM3 MRO MRPL2 MRPS2 MSI1 MSRA MSRB1 MST1 MT1E MT1F MT1G MT1H MT1M MT1X MT2A MTERF2 MTMR12 MTSS1 MTUS1 MTUS2 MUC15 MUC7 MXD3 MYBBP1A MYC MYCL MYEF2 MYLK2 MYO7A MYOM1 MYPN MYRIP N4BP2 NAA16 NADK2 NAGLU NALF2 NANOS1 NDFIP1 NDST1 NDUFAF2 NDUFB11 NDUFV3 NECAB2 NEDD4L NENF NEURL1 NEXMIF NFIB NFIC NGB NIBAN1 NIPSNAP2 NKX6-1 NKX6-3 NLK NMNAT3 NMRK1 NOP14 NOP53 NOS1 NOSIP NOSTRIN NPHS1 NPM2 NPRL2 NPTX2 NPY NR0B2 NR3C2 NR5A2 NRCAM NRG2 NRG4 NSF NSG2 NSMCE4A NSUN6 NT5C3B NT5DC1 NTRK2 NUCB2 NUDT11 NUDT14 NUDT7 NUDT9 NUPR1 NXPH4 OAF OARD1 OGDHL OGFOD2 OGFOD3 OLFM2 ONECUT1 ORMDL3 OS9 OTC OTUD7A OXA1L OXER1 P2RX1 P2RY1 P4HB PACS2 PACSIN1 PACSIN2 PAK3 PAK5 PAPOLA PAPPA2 PAPSS2 PARD6A PARM1 PBLD PBX1 PBX3 PCBP2 PCCA PCCB PCDH17 PCDH9 PCDHB5 PCGF6 PCK2 PCM1 PCMTD1 PCP2 PCSK1 PCYT1B PDCD2 PDCD4 PDE3B PDE8A PDE8B PDGFA PDGFD PDIA2 PDIK1L PDK2 PDK4 PDX1 PEBP1 PEBP4 PELI2 PEMT PEX11G PEX5L PEX7 PGAP2 PGBD5 PGM3 PGPEP1 PGRMC2 PHB2 PHF7 PHGDH PHPT1 PHYH PHYHD1 PHYHIPL PIDD1 PIGH PIGL PIGP PIP5KL1 PITPNC1 PKHD1 PKNOX2 PLA2G1B PLA2G6 PLAAT5 PLCB1 PLCE1 PLCL2 PLCXD3 PLEKHH3 PLIN4 PLPBP PLPP5 PLPP6 PLTP PLVAP PLXNA2 PM20D1 PNLIPRP1 PNPLA2 PNPLA7 POLR1D POLR1E POLR2L POMC POMT1 PON3 POU6F2 PPARA PPIF PPIL2 PPP1R10 PPP1R1A PPP2R1B PPP2R2D PPP6C PRADC1 PRDM16 PRDX4 PRKAR2B PRKCQ PRLR PRODH2 PROX1 PRPS2 PRSS3 PRX PRXL2A PSAT1 PSEN2 PSMD6 PSMF1 PTDSS2 PTGER4 PTGR3 PTP4A3 PTPRN PTPRN2 PTPRS PTX3 PWWP3B PXMP2 PYROXD1 QPRT QSOX2 QTRT1 R3HCC1 RAB11FIP3 RAB26 RAB39B RAB3D RADIL RALYL RAMP1 RAP1GAP RAP1GAP2 RARRES2 RASGRF1 RASIP1 RBM5 RBP1 RBPJL RDH12 REEP1 REEP2 REEP5 REEP6 REG1A REG1B REG3G RETREG1 REV3L RFC1 RFX4 RGMA RGN RGS11 RGS2 RHBDD3 RHBDL3 RHOBTB3 RHPN1 RIC3 RILP RIMBP2 RIMS1 RNASE1 RNF130 RNF148 RNF186 RNF212 RNF38 RNPC3 RORA RORC RPAP2 RPH3AL RPL15 RPL22 RPL27A RPL29 RPL3 RPL35A RPL36 RPL3L RPL7 RPS14 RPS9 RRBP1 RRS1 RSAD1 RSBN1 RTBDN RTN4RL1 RUNDC3A RWDD1 RWDD2A RWDD2B RXRA RYR2 SALL2 SARAF SARDH SARM1 SAT2 SATB1 SCAMP5 SCAP SCAPER SCD5 SCG3 SCG5 SCGB2B2 SCGB3A1 SCGN SCMH1 SCN4B SCN9A SCRN2 SCTR SDK1 SDR39U1 SEC11C SEC22C SEC23B SEC61A1 SEC61B SEC63 SECISBP2 SEL1L SEMA6A SEMA6D SERP1 SERPINA5 SERPINA6 SERPINI1 SERPINI2 SETBP1 SETD1B SETD6 SETMAR SEZ6 SF1 SFRP5 SFXN2 SFXN4 SGCE SGF29 SGK1 SGSH SGSM1 SH3BGR SH3YL1 SHC2 SHC3 SHPK SIDT2 SIGLEC11 SIL1 SIM1 SIVA1 SIX5 SLC13A3 SLC16A10 SLC16A11 SLC16A7 SLC17A4 SLC1A2 SLC1A4 SLC22A17 SLC25A15 SLC25A20 SLC25A22 SLC25A25 SLC25A3 SLC25A34 SLC25A38 SLC25A45 SLC25A5 SLC25A6 SLC29A4 SLC2A11 SLC2A2 SLC30A2 SLC30A8 SLC33A1 SLC34A3 SLC35G1 SLC37A4 SLC38A10 SLC38A4 SLC38A5 SLC39A14 SLC39A3 SLC39A5 SLC39A8 SLC3A1 SLC41A1 SLC43A1 SLC46A1 SLC4A4 SLC5A9 SLC6A16 SLC6A17 SLC7A2 SLC7A8 SLC8A2 SLITRK1 SMAP1 SMDT1 SMPDL3B SND1 SNRK SNTG1 SNTG2 SORBS2 SOWAHA SPACA3 SPATA1 SPATA13 SPATA2L SPCS1 SPCS3 SPMIP5 SPRYD3 SPSB3 SPSB4 SPTB SPTBN4 SPX SRBD1 SRM SRP19 SRP72 SRPRA SRPRB SRPX SSC4D SSR1 SSR4 SST SSTR3 SSU72 ST6GALNAC4 STARD13 STC2 STK33 STK40 STOX2 STX5 STX8 STXBP5L STXBP6 SUCLG1 SURF2 SV2B SWT1 SYBU SYCN SYDE2 SYNGR1 SYNGR4 SYP SYT3 SYT4 SYT5 SYT6 SYT7 TADA2B TAF10 TAF1C TARBP2 TBC1D15 TBC1D24 TBC1D30 TBC1D8 TC2N TCEA3 TCEAL2 TCERG1L TCIRG1 TDRD3 TEF TENT5C TEX2 TEX261 TFPI2 THAP12 THAP7 THEM4 THRA THRSP TIFA TIMM9 TLE2 TM7SF2 TMED10 TMED2 TMED6 TMEM121B TMEM131L TMEM132C TMEM150A TMEM175 TMEM179 TMEM18 TMEM192 TMEM196 TMEM198 TMEM205 TMEM220 TMEM221 TMEM25 TMEM52 TMEM59L TMEM61 TMEM63C TMEM64 TMEM72 TMEM80 TMEM88 TMEM97 TMOD1 TMT1A TNRC6A TOLLIP TP53INP1 TPCN1 TPD52L1 TPRN TPST2 TRABD TRHDE TRIAP1 TRIM24 TRIM44 TRIM45 TRIM50 TRIP11 TRMT61A TRPM3 TRPM5 TRPV6 TSPAN33 TSPOAP1 TTC17 TTC19 TTC7B TTLL11 TTLL7 TTN TTYH1 TUSC3 TXNDC15 TXNL1 TXNL4A UBA5 UBE2B UBE2D4 UBE2J1 UBE2J2 UBE2R2 UBE4B UBL3 UBL4A UBN2 UCK1 UFL1 ULK1 UMOD UNC119B UNC79 URM1 USHBP1 USO1 USP16 USP2 USP30 USP44 UTRN UTS2R UXT VAV3 VEPH1 VGF VIPR2 VKORC1 VLDLR VPS37D VPS51 WASF3 WDFY2 WDR13 WDR25 WDR31 WDR37 WDR5 WDR6 WDR83OS WNK2 WNT9A XBP1 XKR8 XPNPEP1 XTBD1 ZBED3 ZBTB16 ZBTB40 ZC3H14 ZDBF2 ZDHHC8 ZFP3 ZFPM1 ZFYVE9 ZG16 ZHX3 ZMYND11 ZMYND12 ZNF10 ZNF189 ZNF205 ZNF213 ZNF22 ZNF275 ZNF302 ZNF33B ZNF395 ZNF429 ZNF444 ZNF446 ZNF503 ZNF510 ZNF524 ZNF556 ZNF580 ZNF593 ZNF688 ZNF689 ZNF696 ZNF704 ZNF710 ZNF76 ZNF800 ZNF839 ZNF85 ZNF862 ZSCAN2 ZSWIM5 ZZEF1
Column: jciinsight-10-174264-s248.xlsx-Table_S4a-Unnamed_10

Genes (250): ACAT1 ADAMTSL3 ADCY1 ADCY9 AFF1 AKAP7 ALDH1L2 ANGEL1 ANGPTL1 AOX1 APOLD1 ARHGAP24 ARID1B ARMCX3 ARRB1 ASXL1 ATF4 ATOSA ATXN7 BACE1 BACH2 BCKDK BNIP3 BOD1 BRF1 BTG2 C1orf122 C22orf39 C6orf120 C7 CBX6 CCDC110 CCDC141 CCDC69 CCND2 CDIP1 CENPC CERK CFAP410 CIRBP CISH CITED2 CIZ1 CLN8 CNKSR2 CNOT6L CPQ CROCC CTNS CTSF CXCL12 CYB5D2 CYP7B1 DENND5B DLG2 DLL1 DNAJB4 DPEP1 DPT DTNA DTWD1 DUSP22 DYM DZIP1 ECPAS EEF1AKMT3 ELL2 ENPP1 ERN1 F8 FAM53C FBXO25 FGFR1 FIGN FKBP11 FNDC3A FOXO3 FOXP2 FREM1 FUNDC2 GABARAP GABARAPL1 GALNT11 GGA2 GID4 GLIS3 GLRB GPC3 GPR155 GSTA4 GUCY1A2 HDLBP HERPUD1 HEYL HS6ST1 ID4 IFRD1 IGF1R INTS15 IRAK4 ITIH5 KCNAB1 KCNJ8 KIF5C KLF13 KLHL42 KSR1 LDHB LMAN1 LMO3 LRIG1 LRPAP1 LRRC28 MAN1A1 MAN1A2 MAN2A1 MARCHF8 MCFD2 MED13L MEIS1 MGAT4A MKNK1 MKRN2 MLXIP MOCS1 MPP1 MT1X MT2A N4BP2 NDST1 NENF NEXMIF NFIB NFIC NIBAN1 NLK NTRK2 NUCB2 NUDT11 NUPR1 OAF OLFM2 OS9 PAPSS2 PBX1 PBX3 PCDH17 PCDH9 PCDHB5 PCM1 PDGFA PDGFD PELI2 PGM3 PHYHIPL PLTP PLVAP POMT1 PRKAR2B PTDSS2 PTGER4 PTP4A3 PTPRS PWWP3B R3HCC1 RAB11FIP3 RARRES2 RBM5 REV3L RGS2 RHOBTB3 RNF130 RNF38 RORA RPL15 RWDD1 RWDD2A RXRA RYR2 SALL2 SAT2 SATB1 SCMH1 SCN4B SDK1 SEC22C SEC63 SEL1L SEMA6D SERPINI1 SETBP1 SGCE SGK1 SGSH SIDT2 SLC13A3 SLC16A10 SLC1A4 SLC22A17 SLC38A10 SLC7A8 SNRK SPATA1 SPCS3 SPRYD3 SRM SRPRA SRPX STARD13 STC2 STX5 STX8 TDRD3 TENT5C TEX2 THAP7 TMEM131L TMT1A TNRC6A TP53INP1 TPST2 TTC7B TTLL11 TTLL7 TXNDC15 TXNL1 UBE2D4 UBE2J1 UBL3 UTRN VKORC1 WASF3 WDR13 WDR31 XKR8 ZBED3 ZDBF2 ZDHHC8 ZFYVE9 ZHX3 ZMYND11 ZNF10 ZNF22 ZNF275 ZNF503 ZNF704 ZNF76 ZNF85 ZNF862 ZZEF1
Column: jciinsight-10-174264-s248.xlsx-Table_S4a-Unnamed_12

Paper: PMC11949049 (part 2 of 12)
